Paper: PMC6282042
Gene lists read by software from the paper's tables and supplementary files (Rummagene). Names were converted to human gene symbols, whatever the organism studied; row order is not kept.

Column: Table_4.XLSX-supplTable4-Gene_name
Caption: additive variance present in the carcass quality latent variable (Figure 4 and Supplementary Table **S4**)  List of genes inside each associated chromosome region of 20 adjacent SNP-window for the latent variables carcass quality and meat quality identified in longissimus dorsi from an Angus-Brahman multibreed herd. Each selected region is able to explain more than 0.1% of the additive variance present in at least one latent variable. It is shown the gene stable ID, gene name, gene description, and gene location. Additionally, the type of effect associated with each region is presented  Click here for additional data file
Genes (140): ACKR5, ADAM11, ADARB2, ADGRG3, ADPRM, ANKZF1, AOX1, ASF1A, ATP8A2, ATPAF1, ATXN7L1, BAALC, BARX1, BEST3, BOD1L1, C14orf39, C1orf116, CACTIN, CAMK1D, CASKIN2, CCDC3, CCT2, CD40, CDH22, CDHR3, CEP83, COPZ1, CTSH, CYP4A11, CYP4X1, DBF4B, DIS3, DLG5, EFCAB14, EFTUD2, EIF4ENIF1, FAM117A, FCMR, FSIP2, FXYD6, GASK1B, GJC1, GLB1L, GPR179, GPR84, GRN, HAUS6, HERC2, HHLA1, HIBADH, HIGD1B, HMGB1, IGSF10, IL24, IL36A, IL36G, ITGB3, KAT7, KCNQ3, KDR, KIF15, KIT, LLGL2, LMNB2, LRRC10, LTBP2, MCM9, MFSD12, MRC2, MYO1A, NCOA5, NT5DC3, OCA2, PCDHA3, PCDHA5, PCDHB11, PCDHB14, PDZK1IP1, PENK, PHACTR4, PHF2, PIBF1, PPM1A, PTPRT, R3HDM2, RAD51B, RASGRF1, RCC1, RECQL5, RNF175, RNF220, RRAGA, RRM1, RTN4, RUNDC3A, SAXO1, SBK2, SCO1, SFI1, SHISA2, SIX1, SIX6, SLC25A39, SLC26A8, SLC35B1, SMIM5, SPOP, SRPK1, SSC5D, STAB2, STIM1, STK16, SYNE2, TAC3, TAL1, TAX1BP1, TBXA2R, TEKTIP1, TENM4, TEX15, TEX38, TIMM13, TLR2, TMEM144, TMEM220, TMEM94, TMPRSS13, TMPRSS9, TRNAU1AP, TSEN54, UBE2L3, UBTF, USPL1, VNN1, YDJC, YOD1, ZBTB39, ZFYVE26, ZNF180, ZNF385A
